Paper: PMC9778199
Gene lists read by software from the paper's tables and supplementary files (Rummagene). Names were converted to human gene symbols, whatever the organism studied; row order is not kept.

Column: genes-13-02388.pdf-1-Name_of_the_Gene
Genes (5): CARD9, IL10, IL23R, LRRK2, TNFSF15
